Paper: PMC11462241 (part 1 of 3)
Source: Rummagene, which extracts columns of genes from supplementary tables. Genes are given as human symbols even where the study used another organism, and not in the table's order.

Column: mmc3.xlsx-TPM_Transcription_Factors-geneID
Genes (1625): ZNF81 FOXC1 CUX2 ZNF396 ZNF600 AKNA MYBL1 ZBTB9 MXD3 ZNF282 CREB3 ZNF549 ZNF783 NPAS4 ZNF668 SOX11 XPA PGR TBR1 ZBTB3 ZKSCAN3 ZNF540 SIX2 HOXD13 BARX2 ZBTB8A HSFY1 NFE2L1 ZNF100 ZNF700 NEUROD1 ZNF285 ZNF225 CHCHD3 ZNF527 ZNF414 ZBTB6 ZNF672 ZNF229 ZNF587 MYPOP ZNF484 ZNF821 OTP HOXB7 ZNF33B TBX20 CENPB NR1H4 HOXC10 ZNF728 PRDM9 ZBTB17 FEZF1 ZNF529 LHX1 ZNF432 ZNF350 HOXC11 ZNF850 ZNF678 KDM5B TCF20 PRR12 ZNF442 ZNF543 BHLHE22 POU2AF1 BHLHA9 NFYB SON REL ZNF830 NR0B1 IRF2 ZNF585A VDR GSX1 ZNF791 ESR2 ZZZ3 ZNF112 ZEB1 ZNF846 LHX4 TEAD2 HOXD8 FOXD4 ZNF582 ZBTB25 ZNF177 ZNF784 SP7 RFX6 ZNF583 ZNF22 FOXB2 FOXA3 ZNF492 NKX3-1 ZFPM1 VEZF1 TSHZ1 NR4A1 ZNF614 ZNF343 LEF1 SPEN ZNF33A ZNF98 GZF1 ZBTB33 GTF2IRD2 MXI1 CEBPE ZNF37A ZNF384 NOBOX ZNF687 TFAP2B ZNF572 FOSB FOXE3 CSRNP1 ZNF541 TCF21 ZNF287 ZNF837 SALL3 ZFP41 ELK1 ZNF324 TFCP2 ZSCAN9 ZNF212 ZNF841 CBX2 ZNF544 NEUROG1 NR2E3 ZNF503 KLF11 ZBTB42 ZNF2 TCF23 MEIS3 ZNF134 MYB SIM2 ZNF18 ZSCAN12 HSF5 NFIB NR1D1 TCFL5 ZNF483 NEUROD4 HMGA2 MNX1 ZNF510 ZNF235 CREBL2 ZNF746 NFATC4 HES4 ZNF727 ZNF43 RBAK ZNF273 ZNF462 PURB ETV1 ZNF431 GATAD2A DMRTB1 IRF1 NANOG CAMTA2 THRB ZNF888 PRMT3 ZNF892 ZNF764 ZFP90 ZNF677 NR2F6 ZNF17 KLF17 ZXDB BCL11B ZNF607 RFX4 ZSCAN16 NFATC3 ARHGAP35 HOXB1 ARNT2 ZNF667 ZBTB4 ATF7-NPFF RXRG ZNF550 SREBF2 MKX ZNF532 HOXA1 YBX1 HOXA7 ZNF670 LIN54 ZNF256 TCF12 SOX18 REXO4 ZNF253 CTCF RXRA ELF3 OVOL3 TAL1 HOXB6 ESRRB ZFPM2 CC2D1A TFE3 RLF ZFX TPRX1 SP4 TBX5 ZNF790 E2F1 ZNF428 ZNF562 NR1H2 PROX2 ZNF470 PCGF2 SIX5 ZIM3 HMG20B POU2F3 HOXD10 ETV3 ZBTB40 RFX3 ZNF292 DOT1L PURA ZNF16 ZNF705B ZNF91 KLF4 OSR1 NHLH1 ATOH1 HOXA11 BAZ2A RUNX2 HIVEP1 FOXH1 ZNF71 SIX1 ESRRG ZNF845 TLX2 ZNF280B PTF1A SP140L SP2 ZNF606 ZNF157 FOXM1 DNTTIP1 HES7 CDX1 IRF3 SOX14 PBX4 SRF ZNF547 ZNF490 BARX1 FOXP4 ZNF77 ARID5A ZBED1 ZNF641 ZNF580 KMT2A GTF3A ZNF10 ZNF44 ZSCAN26 MEIS2 ZNF804A THAP1 ZNF555 ZSCAN4 PROX1 FOXJ1 RAG1 SPIC EVX1 DACH2 BACH1 SNAI2 JUNB HOXB3 HIC1 ZMAT1 ZNF512B OLIG3 TFCP2L1 ZBTB41 IRF8 ZNF276 ZNF747 HSFY2 USF1 DRAP1 GRHL1 ZKSCAN4 ZNF570 ZNF724 ZNF195 CEBPD PATZ1 NR6A1 GABPA HNF4A FOXS1 DRGX ZNF721 SOX5 ZSCAN5B ZNF85 ZNF785 ZFP92 ZNF559 ZNF852 NR2C1 TCF7 FOSL2 CHAMP1 ZNF436 POU4F3 THAP4 ZNF408 IKZF5 ZNF675 BMAL2 NEUROD6 BHLHE41 ZNF354B ZNF684 HOXD4 ATF6 E2F4 SOX9 DUXA ZFP69 ZNF671 ZBED3 ALX3 NFKB2 HAND1 ZNF93 FOXD4L3 MEOX2 SATB1 MSANTD4 MBD4 SALL2 ZNF429 SCMH1 ZNF740 ZNF300 FOXJ2 ZNF264 MYOD1 LHX2 KLF12 RFX2 ARNT ZNF608 MTERF1 ISL1 ZNF268 HOXB4 ZNF23 SKOR2 POU5F1B NPAS3 ZNF385C CXXC1 TEF PAX1 SP5 ZNF280D PRRX1 ZBED6 CUX1 ZNF366 NFIL3 HEY2 ZBTB5 ZBTB43 HOXC5 RORC KLF16 ZNF680 ZIC1 SP9 ZNF213 GATA6 KAT7 ZNF317 IKZF1 ZNF385B NANOGP8 SLC2A4RG MYSM1 HOXD3 ZNF3 NFKB1 MBD3 ZC3H8 RBSN NFE2L2 ZNF281 ZNF473 HOXA4 TFAP4 DBX2 ARID5B ZFHX3 ZNF878 ZNF829 ZNF226 ZFP1 ZNF200 TET3 ZNF80 ZNF329 ZNF347 L3MBTL1 ZNF121 ZNF491 FOXP1 FOXD3 EVX2 ZNF579 LEUTX THAP12 FOXK2 MGA POU3F2 ZGPAT ATF5 INSM1 ZNF487 ZNF621 WT1 EGR2 ZBTB44 ZNF644 LTF ZNF439 ETS1 CEBPB BPTF ZNF250 NKX2-5 YY2 ZNF573 ZNF34 ZNF41 ZNF391 ZNF410 TBPL1 ZNF789 ZNF763 ZNF175 HOXA3 JUN ZXDC MIXL1 ZNF773 ZNF383 ZNF480 NR2C2 ZBTB38 GTF2I HNF1B SP8 ZNF585B PITX1 DMRTC2 THAP5 TSHZ3 ZNF25 ARID3A TBX3 ZNF768 ZBTB35 DLX1 IRX5 ZSCAN21 ZNF74 ZNF358 HOXA2 ZNF792 ZNF230 OLIG2 STAT4 ZNF506 ZNF320 SETBP1 ZNF189 MECP2 CREB5 ZSCAN20 PIN1 ASH1L ZNF236 MLX IRF9 SP3 RARB ZNF654 POU5F1 TIGD4 SPDEF PRDM10 IRX4 BRF2 ZNF609 SMAD5 TBX6 ELK3 CGGBP1 ZNF787 NKX1-2 ZNF354C FOXN1 PLAGL2 ZBED11 MEF2D SMAD9 ZNF732 ZBED4 ZNF561 ZNF460 ZFP62 RARG TEAD1 TFAP2E STAT5A ARID3C CRX FOXO1 CEBPA ZNF786 FBXL19 BAZ2B PRDM12 THAP7 ZNF598 PROP1 TGIF2LY PPARA MAFF TFDP1 FOXC2 ZNF440 PRDM2 ZNF639 SCAND3 ZNF623 ZNF578 RAX2 JAZF1 TBX2 EHF ZBTB1 ZBTB34 ZFP28 ZNF597 ZNF500 GPBP1 MAZ IRX6 POU6F1 ZNF75D ZNF136 ZNF683 RHOXF2 THAP2 TERB1 MITF LIN28A ZNF335 GRHL3 SKI GTF2IRD1 ETV7 PRRX2 RORA VENTX ZSCAN5A ZNF197 ANKZF1 SAFB ZNF346 GPBP1L1 CENPS NFATC2 RHOXF2B KLF9 FOXD1 ZNF382 ATF6B ZNF132 SOX1 AIRE SHOX PRDM4 ZNF780A BHLHE40 RAX ZBED2 MYT1L ZNF524 TBPL2 ZNF676 ZHX2 FOXR2 ZNF70 DPF1 ZNF652 NFE2 ZNF14 NKX2-3 HELT ZNF224 DZIP1 WIZ FOXO4 ZKSCAN5 LMX1A PRDM15 MTERF3 TFAP2A ZNF513 ZNF407 SETDB1 HMX1 ZNF735 NKX2-6 ZNF155 ZNF211 SOX30 ETV2 AEBP2 ISX HMGN3 ZSCAN18 ETS2 MEF2C STAT1 ZNF454 TEAD3 ZNF433 ZNF777 ZNF577 MTERF4 ZNF501 ZBTB12 ZBTB7A BCL11A FOXA1 ZSCAN23 NFIX TCF15 THAP9 THAP3 RXRB MSANTD1 ZNF518B KDM2A ZNF311 MYT1 GTF2IRD2B ZNF625 ZNF154 ZNF566 GLI2 PREB JDP2 E2F5 ZNF691 AHDC1 GATA1 HINFP DMTF1 JRKL THRA LHX5 PHF20 GLI3 ZNF616 MYF6 ZNF182 SOX4 ZNF35 NFX1 PPARG OTX1 BNC2 HEY1 EBF2 KLF15 TCF7L2 ST18 FOXP2 ZNF835 ZNF627 ZNF208 ZBTB46 ZNF658 ZNF146 MAFB TBX1 LHX3 FIGLA ZNF20 ZFP69B ZNF709 TEAD4 NKX2-1 ZNF8 SOX7 ZNF778 NR3C1 ZNF596 ONECUT2 RFX1 GSC GMEB1 GCM1 SIX6 ZNF275 ZNF586 ZNF296 PITX2 ZNF45 ONECUT3 NCOA3 PLAG1 SPIB EPAS1 PBX1 SCML4 ZNF92 ZNF710 ZNF286A PAX9 SHOX2 IRF6 BATF2 TIGD5 MYCL ZNF696 HEYL SMAD3 BCL6B L3MBTL3 RBCK1 NR1I3 ZNF334 ZSCAN1 TFDP2 ZBTB48 ZNF594 ESR1 ZIC5 TIGD6 ZNF451 ZNF624 ZNF526 DPRX ETV5 ZBED5 SRY PBX3 ZNF423 ZNF251 ZIC3 ZNF165 FOXO3 ZEB2 ZNF574 NRF1 ELF4 CDX2 NFYC PAX5 MAF ZNF140 ZNF362 TSC22D1 ZNF799 PURG ZNF692 ZNF79 ZNF880 LBX1 ZNF497 STAT2 L3MBTL4 ARID3B SNAPC2 ZNF114 TRAFD1 ZNF708 PA2G4 ZNF354A YBX3 DMRT3 STAT3 THAP8 E2F7 DMRT2 ZFHX2 GLYR1 MEF2A ZNF648 NR4A3 ZNF395 YBX2 ZSCAN29 CLOCK ZNF133 MYF5 UBP1 HOXD1 ZNF479 HSF4 CENPA TBX4 ZNF653 SMAD4 TAL2 SPI1 SOHLH2 ZNF551 FOXI1 SPZ1 ASCL2 ZNF425 POU3F3 ZNF184 ZNF219 ZFY HSF1 ZNF280A FOXE1 CBLL2 IRF5 ZNF568 MYRFL NFIC E4F1 POU3F1 ZNF207 TFAP2D ONECUT1 TRPS1 ERF ZNF717 DMBX1 FOXL2 GATA4 PHF21A NR2F1 ZNF655 HOXA13 ZNF365 VAX1 RBPJ HOXD12 ZNF525 VSX2 ZNF24 SALL1 TWIST2 ZSCAN5C ZNF669 GLI1 BARHL2 ALX1 HOXD11 ZNF32 ZFAT FOXB1 KLF13 ZFP82 DR1 ZBTB20 KLF6 NANOGNB ZBTB45 LBX2 ZFP14 THAP11 ZMAT4 NEUROD2 ZNF337 NPAS1 SIX4 TET1 FOXK1 FOSL1 DUX4 MYRF ZNF488 EMX2 HES3 NFE2L3 ZNF124 ZNF713 ZNF665 POU2F1 ZNF26 TIGD2 HSF2 ZNF565 ESRRA LHX6 ATOH8 SOX17 FOXR1 ZNF705G ZNF695 ZNF214 ZNF254 ZBTB7B POU1F1 ZNF558 ZNF827 ZNF589 ZNF326 CREB3L3 CPXCR1 ZNF367 CENPX FOXD4L1 MLXIP ZKSCAN7 FOXN3 RELB CASZ1 FIZ1 FOXD4L5 POU3F4 SCX KLF14 SOX8 FOXF1 SOX15 MAFG SMAD1 PRDM1 ATF4 ZNF736 ZKSCAN8 HOXC9 SP6 SP110 KMT2B NKX1-1 ZNF222 ZFTA ZNF592 DLX3 ZNF385D ZIC2 TBX10 EGR3 RUNX1 ZNF234 ZNF843 PPARD ZNF823 SALL4 ZNF706 ZSCAN25 SAFB2 GATA2 GSC2 ZHX1 ZXDA GATA5 ZNF805 ZNF443 ZNF449 ZNF397 KLF8 ZNF517 ZNF765 PAX7 EEA1 RUNX3 NR1D2 ESX1 MAX BARHL1 NOTO ZNF496 ZIM2 ZNF169 SOX21 RELA TCF7L1 ZBTB8B ZNF682 ZNF563 HIVEP3 BNC1 MYC ZNF469 SP140 MZF1 ZNF615 ZNF891 TRERF1 ZNF718 KCNIP3 ZNF605 GATA3 POU4F2 ZNF688 EBF1 FEV CIC NAIF1 NR1I2 ZNF681 CCDC169-SOHLH2 KLF10 FOXD4L6 ZFP57 MSC GLI4 TGIF2LX EGR1 FOS ZNF518A PDX1 NME2 ZNF646 JUND SMYD3 ATF1 MBD1 ZNF284 OVOL2 CSRNP3 TTF1 ZNF853 ZNF626 ZNF530 SETDB2 ADNP ZNF554 ZNF266 TLX1 POGK ZSCAN31 TIGD3 SOX2 ZFP37 ZNF277 NKX2-4 ZNF419 AHR TCF4 PAX6 TMF1 ZNF814 BMAL1 CAMTA1 KIN NR2E1 VSX1 TIGD1 ZNF438 ZNF548 ZNF567 FAM170A ZNF701 ZNF181 SNAPC4 JRK ZBTB49 CTCFL DMRTA1 ZNF705A RREB1 ZBTB7C ADNP2 ZNF707 BATF3 ZSCAN22 SOX3 ZNF180 ZIC4 ZNF557 THAP10 TOPORS ZBTB11 FLYWCH1 ETV4 HOXC4 CENPT ZNF446 E2F3 NPAS2 ZNF519 ZBTB39 ZFP64 IRX1 HOXD9 E2F2 TP73 PLAGL1 ETV3L NFIA OVOL1 FOXL1 NRL MYCN GSX2 TIGD7 HES2 SP1 ZNF576 ZNF534 ZNF831 ZNF552 SOX10 EN2 ZNF521 HOXB13 MSANTD3 TFEC PAX4 CREB3L1 ZNF664 KLF1 TBX21 NKX2-2 KLF2 HIF1A ASCL5 ZNF227 ZNF699 CEBPG DBX1 SOX6 HLF NR4A2 BATF ZNF441 VAX2 MAFK ZSCAN10 TBXT ZGLP1 ZNF341 HMBOX1 ELF2 NKX2-8 ZUP1 ARID2 RFX8 ATF2 ZKSCAN2 ZNF66 PAX3 NKX6-2 ZNF135 ZNF99 ZNF160 HNF1A PRDM16 ZNF417 ZNF750 PCGF6 MYOG MXD1 ZNF493 INSM2 ZNF569 ZBTB10 ZNF875 ZNF595 HIVEP2 AEBP1 HOXB8 HOXC12 EGR4 ZNF394 ZNF883 ATMIN ASCL1 STAT5B GFI1B ZFP3 SP100 ZNF704 HHEX ZNF737 NR5A1 ZNF804B KLF7 ZNF749 ZNF141 ZNF770 ZNF697 REPIN1 ANHX KLF3 ZNF584 TCF3 CDX4 ZNF76 DLX6 MXD4 ALX4 ZFP91 ZNF280C SKIL NFATC1 ZNF587B MSX1 GLIS2 ZNF415 ZNF319 ZNF844 TBX22 THYN1 ZNF267 E2F6 MTF2 FOXG1 ZNF233 HOXC6 ZNF766 ZKSCAN1 ZNF711 ZNF7 ZNF274 TBX18 TERF1 NCOA1 CSRNP2 ZNF84 ZNF507 NKX3-2 ZNF107 NFYA PHOX2B ZNF248 ATF3 HIC2 ELK4 FOXP3 PLSCR1 POU2F2 MLXIPL SIX3 ZNF324B ZNF800 EBF3 ATOH7 ZNF69 AR ZFP30 FOXO6 ELF1 SREBF1 ZNF486 LIN28B ZBTB22 YY1 DLX5 STAT6 ASCL3 TFDP3 MESP1 ZNF780B BCL6 IRF4 MAFA ZNF263 GMEB2 DBP ZNF239 ZNF628 NFXL1 ZSCAN30 FOXN2 ZNF416 ZNF610 PHF19 ZNF260 ZBTB16 GFI1 ZNF420 NKX6-3 MTF1 SOX13 ZFP2 ZNF12 ZNF101 ZNF426 THAP6 DMRTA2 MBD6 ZNF444 MBNL2 ZNF662 HMGA1 IKZF2 SCRT1 SNAI1 ZNF860 ZBTB14 ZNF418 DDIT3 NKRF ZNF75A HNF4G ZNF774 CDC5L HOXA9 ELF5 EBF4 AKAP8 SGSM2 HMG20A FOXI2 HLX ZNF232 PRDM8 FOXJ3 HDX CXXC5 PAX8 MECOM ZNF575 SRCAP ZNF28 ZNF404 UNCX HAND2 HOXA6 REST HOXB5 ZNF581 NEUROG3 MTERF2 HES5 NKX6-1 ATF7 NR5A2 ZNF322 ZNF629 SKOR1 GBX2 BSX ZNF205 ZNF571 HOXC8 ZNF793 ZNF599 IRF7 ZNF474 ZNF174 TGIF1 MSGN1 BACH2 ZNF511 MYNN GRHL2 NR1H3 HOXB2 ZNF619 HOXA10 ZNF202 MYBL2 USF2 POU6F2 ZNF445 PKNOX1 ZNF772 MBD2 FOXD2 ZNF620 MESP2 EOMES HES6 KCMF1 RFX7 LHX8 ZNF714 ZBTB2 TCF24 NFAT5 BHLHE23 ZNF836 SCRT2 PBX2 POU4F1 FERD3L ZNF611 HIF3A PRDM5 ZNF215 IKZF4 ZBTB32 RORB IRX2 NEUROG2 ZNF512 OTX2 ZNF257 RBPJL ZNF679 ZNF302 FOXQ1 CREB3L4 ZNF716 RHOXF1 ARX ZNF726 PHF1 ZNF813 AHRR ZBTB18 ZFP42 ZNF536 HOXC13 ZNF83 TBP ZBTB26 ZNF775 LCORL FOXA2 CPEB1 ZNF316 ZNF223 ZNF217 ZNF331 ZNF57 ZNF461 DACH1 ZNF318 TGIF2 NHLH2 DLX2 HMX2 TLX3 ZNF143 HOXB9 FLI1 ZNF148 LHX9 ZIK1 ZNF516 XBP1 TBX19 NR2F2 PRDM14 ZNF221 NCOA2 TFEB SNAI3 ZNF865 HSFX2 PKNOX2 ZNF528 ZBTB47 ZNF19 ZNF782 ZNF649 TERF2 SNAPC5 CREM PRDM6 EMX1 ZSCAN2 ZNF333 ISL2 SEBOX ZNF556 SATB2 PRDM13 CREB3L2 IRX3 HMX3 ZNF613 AHCTF1 ZNF30 DNMT1 EN1 FOXF2 TWIST1 ZNF471 ZNF705D SOX12 GTF2B SIM1 IKZF3 CEBPZ NACC2 ARGFX FEZF2 ZNF468 RFX5 ZNF761 MNT ZNF398 DPF3 USF3 ZNF674 DMRT1 HESX1 AKAP8L KDM2B CCDC17 OLIG1 ZNF703 TP63 FOXD4L4 MEOX1 ZNF808 PITX3 ZNF630 ZNF138 FOXI3 DEAF1 ZBTB24 PAX2 NR3C2 ZNF879 LMX1B ZNF345 ZNF48 GBX1 SOHLH1 BBX ZNF430 LCOR CXXC4 GLIS1 TET2 ERG TP53 CREBZF ZNF776 TFAP2C FOXN4 ZNF771 ZNF304 ZNF689 ASCL4 ETV6 PEG3 ZNF618 ZSCAN32 OSR2 ZNF816 GCM2 ZNF514 DLX4 ZNF502 E2F8 LYL1 GATAD2B KLF5 GLMP ZNF560 ZNF90 ZNF660 HSFX1 CREB1 GLIS3 MEIS1 CARF ZFHX4 BHLHA15 POU5F2 PHOX2A ZNF729 ZNF485 ZNF467 MSX2 ZBTB21 ZNF283 RARA HOXA5 ZHX3 TSHZ2 ZNF142 ZNF730 ZNF385A ZBTB37 ZNF546 TBX15 HBP1 HES1 ZNF564

Column: mmc3.xlsx-TPM_Transcription_Factors-gene_name
Genes (1623): ZNF492 FOXQ1 HAND2 CXXC4 SIX6 ZNF728 GATA5 KLF1 ZNF141 ISL2 SIX5 BHLHA15 THAP12 ZNF80 HEYL ZNF267 DUX4 TSHZ1 ZNF57 HOXC6 ZSCAN26 SOX1 ZBTB3 KDM2B ZNF385D REPIN1 THAP3 CXXC5 ZNF536 E2F3 PURA ZFP82 BATF3 DMBX1 GATA1 TFAP2E BHLHE23 HES6 ESR1 ZBTB43 GBX1 GSX2 POU3F2 ZNF697 ZFP37 ZNF771 POU4F2 ZNF654 ZFHX2 ZNF316 ZNF257 ZNF845 SAFB2 ZNF888 ZNF521 ZNF735 ZNF197 ASCL3 NANOGNB ZNF34 ZNF44 NKX2-3 RARA MYC SMYD3 ZNF454 RAX ZNF416 SRF FOXI2 ZNF519 ZNF215 ZNF367 ZHX1 ARID3A ZNF451 KLF9 PAX5 HLF E2F5 ZNF563 ZNF692 NEUROD4 TFAP2A ETS1 ZNF33B STAT3 ZNF134 RUNX1 ZNF75A RHOXF2 ZNF84 SNAI1 TCFL5 CHCHD3 PITX3 FOXC1 ZNF250 NR3C2 TIGD7 TBX22 RXRG SCRT2 RHOXF1 PAX3 NFYA ETV4 NACC2 ZSCAN1 ZNF529 NFIC HOXC9 SRY ZNF813 ZIM2 PRDM10 GFI1 ZNF518B EN2 ZNF479 HOXA1 HIVEP3 PTF1A THAP7 LIN28A MESP1 ZNF705B ZNF724 VDR ZNF302 NHLH2 ARID5A BCL11B NKX3-1 EBF1 ZSCAN32 ZNF790 BARHL1 ZBTB45 NFATC1 SOX3 ZNF852 ZBED11 ZNF532 ZNF555 SP5 POU6F1 ZNF618 TCF21 ZNF565 THRB ZNF396 VAX2 HOXA4 NFIB ZNF229 SNAI2 HOXB13 ZBTB7B ZBTB22 CREB1 OVOL3 ZNF766 PURB ZNF212 ZBTB40 SIM2 ZSCAN18 ZNF668 ZNF554 CPXCR1 DLX4 ZNF20 MAFB ZNF394 ERG ZNF837 TGIF2LX ZNF483 AHRR IKZF1 PRDM6 ZNF496 ZIM3 RHOXF2B ZNF233 ZNF329 POGK CREM TSC22D1 MITF ZIC1 CEBPD HES5 EOMES PBX4 OLIG3 HOXB3 LHX1 TCF7L1 PBX2 SKIL NAIF1 LYL1 FOSL1 MLX ZNF865 ZNF510 HOXA2 GRHL3 TLX3 ZBTB7C ZNF583 TEAD1 NKRF ZNF232 PRMT3 FOXN2 USF2 HES1 ELF4 ZNF598 IRF4 TIGD2 GCM1 OTP ATF5 HSFX1 ZNF414 ZBED2 ZNF275 TCF20 ZNF146 ZNF582 SOHLH2 HSF2 ZNF710 ZNF90 MLXIPL FERD3L ZNF613 TBR1 BARX2 JDP2 RBPJ AR ZNF860 SOX6 ZNF471 KLF11 GPBP1L1 DACH2 MTERF2 ZNF433 MYT1L YY2 TFAP2D GTF2B ZXDA ZNF45 ZNF584 ZFP91 LHX6 FOXB2 SCMH1 ALX4 ZFP92 ZNF597 ZNF543 ZNF263 ZNF843 ZNF827 ZNF772 ZNF320 TCF7 ZNF614 ZNF30 SETBP1 PPARA HOXD11 ZNF706 CEBPZ ZNF513 DMRTB1 HOXC11 BHLHE40 MSX1 FOXH1 ZNF484 PIN1 TBX15 ZNF445 SCRT1 DOT1L ZFHX3 TBX1 EGR3 SATB2 ZNF410 POU1F1 L3MBTL1 ZNF177 ZNF264 ARNT2 ZNF404 YBX2 ZBTB21 ZNF558 HES4 HIVEP1 IRX5 ZNF273 GABPA ZNF568 BHLHE22 SP140L ZNF587 ST18 HOXB4 RUNX3 ESX1 ZNF793 ZNF468 ZNF485 ZNF219 RFX5 SON ZNF814 PKNOX2 KLF16 ZNF66 ZNF426 BBX ZKSCAN5 ZNF37A ZNF280B LEUTX ZNF157 ZNF16 ZNF718 ZFP28 LCOR ZNF491 ZNF473 GLI3 ZNF607 SOX2 CREB5 ETV7 MYBL2 RFX2 ZNF71 ZNF670 ZNF714 TFDP2 KLF13 HES7 ZNF276 ZNF564 ATOH1 SPI1 NKX2-5 GLIS3 OSR1 EVX1 OLIG1 ZNF432 NR1D1 CDC5L ZNF354A HIC1 ZNF705A HINFP ZNF660 TBX2 LIN54 DR1 PBX1 TFAP2C SATB1 TAL2 ZNF512 MTERF3 ZNF829 BCL6 MEOX2 PRRX1 ZNF570 PHOX2A MKX ZNF556 FOSB ZNF354C ZNF585A ZNF610 SP7 MXD4 PREB VENTX SKOR1 IKZF4 TFCP2L1 BATF2 FOXP1 HOXA3 ZNF581 ZNF763 NR3C1 NR2C2 LHX4 PROX1 PATZ1 DMRT2 SMAD9 NRL TBX6 ZBTB32 ZNF248 DLX2 ZNF606 CAMTA1 SOX11 FOXR2 MYB SOX14 PRRX2 ZNF703 ZNF853 ZBTB11 ZNF189 NEUROD2 NR1H3 JAZF1 CTCFL ZNF595 ZNF547 NKX6-2 ZNF318 THAP9 MSC EMX2 PRDM8 NANOGP8 MTERF4 EMX1 PAX4 CUX1 NFIX ZNF429 NFIA IRF2 TCF15 FOXD4L3 ZNF516 SEBOX ZNF785 ATF7-NPFF NFE2L2 NR5A2 SIX4 AIRE ZNF780B PGR ZNF652 ZNF335 ZNF512B ZNF514 JUND ZNF480 ZSCAN25 ZMAT1 ZNF135 ASCL5 FOXD4L5 SOX7 NR2F6 HOXD13 POU5F2 FOXI3 ZNF251 ZNF277 ZNF461 ZSCAN2 TFDP3 ZNF551 FOXD1 ZNF449 ZNF791 SIX1 EBF3 ZNF10 NR1D2 REXO4 ZNF280D FOXF1 MYSM1 HOXB9 ZNF133 GATA6 IRF3 ZNF124 FOXO1 RBAK AHR CSRNP1 YY1 ZNF148 ZBTB10 ZNF503 WT1 SALL2 GSC2 ZFPM1 SNAI3 SOX18 ZNF17 E2F6 HOXB2 ZSCAN21 ZBTB7A GTF2I ZBTB37 KLF7 ZNF616 AEBP1 PRDM5 ETV3 GLI4 FOXP4 ZNF677 ZNF236 ZNF696 POU4F3 AKNA HSFY1 GATAD2A ZNF716 HIVEP2 EPAS1 ZNF83 MBD4 IKZF3 TCF12 FOXO3 WIZ ATF6B SOX15 OVOL1 FOSL2 AKAP8L ZNF550 HMBOX1 TBX18 NOBOX DRGX OLIG2 HOXC8 ZNF2 ZNF446 LBX1 NKX2-6 POU2F2 OTX1 ZBED4 ZNF362 TIGD3 ZNF680 SP140 ZNF835 ZNF32 ZSCAN22 SHOX NR2E1 ZNF687 SOX9 ZNF365 VAX1 TCF4 LBX2 ZNF91 ONECUT2 ZFP30 LHX2 ZNF169 NME2 FOXD3 ZBTB18 ZNF646 NFKB1 E2F1 ZNF407 NFAT5 BSX FOXA2 ZNF571 ZNF227 RFX8 ZNF202 GATA2 NKX2-2 KCMF1 ZBTB14 KLF12 ZNF217 THAP6 RFX3 L3MBTL3 PHF1 NEUROG2 KLF5 ZNF599 TEF ZNF23 RBCK1 ZMAT4 PRDM13 KDM2A MYOG TEAD3 ATMIN GATA4 PCGF2 ZNF138 ZNF397 ATOH8 BHLHE41 FIZ1 ARX ZBTB24 EEA1 ZNF14 SNAPC2 ZBED1 HMX2 ZNF419 EN1 ZNF700 GCM2 ZNF107 RREB1 ZNF625 TERF1 MSX2 TLX1 INSM1 CDX4 ZNF506 TIGD6 TBPL2 TBP HOXA7 DZIP1 INSM2 GLIS2 ZNF280C FOXO4 TRPS1 HMGA1 ZNF699 SP3 OTX2 ZNF439 ZNF74 BACH2 MIXL1 LHX3 ZNF497 E4F1 GPBP1 ZNF526 ZEB1 FOXN3 NCOA2 HNF1A CENPS ZNF747 BMAL2 ADNP2 ZNF681 LMX1B ZNF836 TP63 ZNF98 DPF3 HOXD12 ZNF398 NEUROG3 EBF4 MEIS1 ZNF41 ZBTB44 ZNF208 SREBF1 FOXD4L1 FLI1 ZNF695 HBP1 LMX1A PRDM12 JUNB ZNF549 ZBTB8A PAX9 ARNT ZFP57 NPAS3 ZNF684 ZNF774 FOXI1 NKX1-2 ZNF844 TEAD4 TAL1 ZNF331 THAP11 DBP ZNF664 NPAS2 SP8 MEIS2 ZFP42 ZNF292 SP100 ALX3 ZNF619 TSHZ2 MNX1 IRF9 RLF PHF21A MBD6 ZBTB42 PRR12 BATF NFIL3 ZNF823 SPEN ZNF507 GTF2IRD1 CENPB ZNF428 ZNF136 CEBPG SOHLH1 ATF4 ZNF780A ZNF423 PCGF6 RELB ZNF669 ZNF490 NFE2L3 ONECUT1 ZBTB41 SMAD3 HOXD1 PAX2 ZNF761 HOXA13 ZNF221 PPARD ELK4 ZNF19 ELF2 KLF10 TRERF1 ZNF641 ZNF253 RFX7 ETV1 GLYR1 MEF2D ISL1 ZBTB35 ZNF346 HMGA2 TCF7L2 ZNF609 SCX MAX ZSCAN10 RUNX2 ZNF574 ZKSCAN8 USF3 ZNF671 ZNF628 HMG20B TERB1 EGR1 ZNF729 VSX1 KLF6 HOXC5 ZNF578 FOS TBPL1 POU2F1 BACH1 IRF6 ZFTA ZNF586 ZNF486 CHAMP1 ZNF782 SOX13 ZNF385C TGIF2LY TGIF2 ZNF831 HOXC12 ZNF557 ZNF621 ZNF444 NFKB2 CPEB1 ZNF749 HIF1A HOXB1 NR1H4 IRF5 ZNF559 ZNF678 HOXA9 MEF2A ZNF268 TET1 MXD3 HMG20A HSF1 NR2E3 ZNF705G ALX1 ADNP POU3F1 SMAD4 ZNF709 ZNF594 SAFB ZNF385B ZNF560 ZNF132 E2F4 ZHX2 ZNF675 ZSCAN20 ZGLP1 ZUP1 ZIC3 ZBTB4 HNF1B ZNF518A ZNF562 PRDM14 DLX5 ZNF705D PLAGL1 FOXS1 ZFP2 TFAP4 ZBED6 MYBL1 FOXL1 ZNF600 DMRT3 ETV3L HOXD8 ZNF343 YBX3 ZNF627 ZNF665 FOXD4L6 HDX ZNF765 TFDP1 ZNF777 FLYWCH1 SKOR2 ZBTB49 HHEX NR2F1 NRF1 ZNF75D CENPA TBX21 ZIC2 MYT1 LHX5 ZNF786 ZNF846 CREB3 ZFPM2 ZNF260 HSF4 THAP4 ZNF701 ZNF592 CCDC17 ZSCAN31 CREBZF NFATC3 SOX17 ZSCAN4 ZNF608 HIC2 PLAG1 MTERF1 ZNF740 TPRX1 ZBTB12 ZNF142 ZNF805 ZNF287 ZBTB39 BORCS8-MEF2B ZFAT REST HAND1 ZBTB34 HOXC13 SPZ1 ZNF775 ZNF180 NPAS1 ZIC4 RFX6 CARF RARB LHX8 ZNF213 ZIC5 ISX NEUROD6 ZNF778 HES3 PAX1 ZNF688 SOX8 GMEB1 HLX FOXK2 MTF1 ZNF121 IKZF5 EGR4 ZNF648 MESP2 CUX2 IRX1 ELF3 GRHL1 ZNF382 ZGPAT SOX5 MYRF HSFY2 ZSCAN23 MYCN RXRA EHF ZFHX4 TOPORS POU3F3 HOXD4 HSFX2 CEBPE THRA PRDM16 NOTO ASH1L GLI1 ZNF653 ZSCAN30 ZNF235 CEBPA NKX2-1 PHF19 ARGFX NKX6-1 SKI ZNF615 ZNF85 ARID5B ZNF48 ZNF143 PLSCR1 ZSCAN29 ZNF81 STAT2 ZNF644 ZBTB2 ZFP41 TBXT ZNF655 NFYB PDX1 ZNF22 EGR2 TCF23 HMX3 YBX1 ZBTB5 ZNF624 FOXC2 BARX1 ZNF154 ZNF626 BNC1 NR1I2 ZNF544 ZNF223 ZNF460 PAX6 TFCP2 THAP2 CSRNP3 BARHL2 MLXIP ZBTB9 CREB3L1 SHOX2 MBD2 SMAD1 SIX3 FOXO6 ZNF552 FEV FOXN4 ZFP69 ZNF311 ZNF224 DLX6 PRDM9 FOXA1 HOXB7 TBX10 FOXR1 ANHX HES2 JRK FOXP2 NR0B1 MYOD1 BPTF GTF2IRD2 TBX19 HOXD3 NR5A1 KMT2B DUXA ZNF205 TTF1 TCF24 ZNF525 POU2AF1 ZNF726 ESR2 ASCL1 ZNF717 DMTF1 DBX1 GATAD2B MSANTD4 ZNF296 EVX2 ZNF474 ZNF3 NCOA1 ZNF649 ONECUT3 STAT6 DLX3 MAFG ZNF658 AKAP8 FOXE3 CBLL2 THAP1 ZHX3 ZNF546 ZNF117 JUN ZBTB25 ZSCAN16 GLMP NHLH1 ERF BMAL1 ZNF175 E2F2 ZNF679 PITX2 ZNF101 KCNIP3 ZNF488 ZNF500 LIN28B SOX30 ZNF181 CIC ZBED5 FOXD4 ZNF711 ZXDB ZNF385A ZBED3 DNTTIP1 ZNF319 ZNF770 MEF2B NFATC4 GLIS1 HEY2 ZNF322 DPF1 ZNF792 FOXP3 ZBTB20 ZNF12 STAT5A ZNF35 ZNF333 RAG1 CXXC1 E2F7 SETDB2 SP9 PITX1 ZNF850 SP1 ZNF548 ZBTB6 ZNF469 HOXB6 ZNF324 TWIST1 ZNF799 FOXL2 MAFK ZXDC ELF5 HMGN3 SNAPC5 FOXM1 ATF6 ATF3 NR4A3 ZKSCAN1 JRKL POU3F4 BNC2 ZNF830 NR1H2 SGSM2 ZNF160 ZNF572 ZNF334 ZNF234 ZNF579 ZNF511 ZNF764 HSF5 PRDM4 HOXD9 THAP5 RFX4 ZNF7 NKX6-3 HOXC4 CGGBP1 NKX2-8 RORA ZSCAN5B ZNF727 ZBTB26 TLX2 HNF4G RFX1 PAX8 AEBP2 ZNF76 MYNN CREB3L2 ZNF883 ZNF391 ANKZF1 NFATC2 ZFP1 FIGLA ZSCAN12 DPRX RXRB L3MBTL4 ZNF443 ZNF230 ZNF880 ZNF211 NANOG CC2D1A ATOH7 ZNF841 TCF3 NKX3-2 ZSCAN9 MBD3 TWIST2 TIGD5 ZNF746 ZBTB17 HIF3A ZNF530 CREB3L4 MAFF ZNF736 ZNF821 TBX4 ZNF585B ZNF662 ZNF891 ELK3 PKNOX1 GATA3 ZNF580 ZNF438 ATF2 TET2 SRCAP NR4A2 USF1 ZNF33A ZFX ZNF502 ZNF589 ZSCAN5A ZNF721 PEG3 ZNF226 ZNF667 NPAS4 ZNF577 ASCL4 ZBTB46 POU5F1 ZNF573 ZNF214 EBF2 DACH1 NKX2-4 ZBTB1 ZNF875 ZNF467 ZNF431 STAT4 PLAGL2 ZNF18 ZNF317 ZNF620 KLF2 KLF8 ZNF114 SP2 MYF6 UNCX PAX7 PHOX2B ZNF350 LCORL ZNF8 SP110 SCAND3 ZNF300 POU5F1B MSANTD1 ZNF358 PBX3 MEIS3 ZNF70 ZNF596 GBX2 SETDB1 HOXD10 ZNF92 OSR2 CBX2 SCML4 ZNF285 ZNF713 MECOM ZNF415 ETV2 ZNF347 TIGD1 ZNF676 SPIB TERF2 HOXA6 CENPX ESRRA ZKSCAN7 ZNF195 PROX2 RBPJL ZNF420 ZNF630 GRHL2 HOXA11 FOXE1 CREBL2 ZNF587B ZNF541 ZNF540 ZNF534 ZNF182 TFAP2B FAM170A ZNF800 KAT7 MAFA ZNF783 CAMTA2 ZNF878 DEAF1 KLF3 OVOL2 MXI1 ZNF528 NR6A1 PURG ZNF366 ZNF524 ZNF140 ZNF575 SIX2 ARHGAP35 ZNF155 FBXL19 FOXB1 ZNF281 ZNF707 ZBTB16 ZNF879 STAT5B ZNF691 ZBTB47 ZNF408 ZNF274 ARID2 MAF IRX2 KLF17 DDIT3 ZNF561 ZNF69 SPIC MEF2C GTF3A NFXL1 NFE2 FOXG1 ZNF222 IRX4 TBX5 LTF ZNF283 ZNF207 KMT2A ZNF341 HELT ZNF280A TFEB ZNF440 ZNF354B SP6 ARID3C DMRTA1 ZNF639 RORC ZNF324B ASCL2 ZNF395 ZBTB38 ZNF25 ZNF239 ZNF26 CTCF E2F8 XPA DRAP1 HEY1 FOXK1 UBP1 HNF4A CCDC169-SOHLH2 FOXN1 TET3 ZNF737 MSANTD3 ZNF384 TIGD4 ZNF93 FOXF2 MZF1 ZNF704 HESX1 RARG ZNF566 ZNF345 ZBTB33 ZNF776 RAX2 ZNF816 ZNF487 CENPT NR4A1 ZNF43 BCL6B VEZF1 ZKSCAN4 TP53 CSRNP2 ZNF326 KLF15 ZNF527 MYPOP ZNF623 ZNF99 BRF2 TFE3 ZFY FEZF1 PRDM1 KDM5B RELA TBX3 ZNF28 GTF2IRD2B TEAD2 BHLHA9 IRF7 SMAD5 PRDM2 ZFP3 KIN GZF1 ZFP90 SOX4 ZNF282 ZNF730 SP4 ATF1 THAP10 PA2G4 IRF8 HOXB5 NCOA3 ZNF804A ZNF337 HOXC10 RORB ZC3H8 ZNF804B MEOX1 GLI2 TFEC ZNF629 CEBPB HOMEZ MAZ ESRRG ETV6 THAP8 ZNF567 ZSCAN5C DBX2 ZNF165 TSHZ3 NFYC ZNF383 PPARG FOXD4L4 ELF1 ZNF789 ZNF682 ZNF576 ZNF24 CREB3L3 ZNF286A PROP1 ARID3B ZNF470 CDX2 ZNF266 MGA DMRT1 MBD1 LHX9 ZNF768 ZNF174 NFX1 SIM1 ZNF493 CDX1 POU4F1 ZNF501 MYF5 ZNF732 DMRTC2 RBSN MTF2 ZNF79 ZEB2 AHDC1 GSX1 DNMT1 AHCTF1 FEZF2 FOXJ3 ZBTB8B ZNF683 SREBF2 SPDEF REL IRX3 ZNF611 TMF1 PHF20 ELK1 POU6F2 THYN1 MYRFL NR2F2 CASZ1 MECP2 HOXA10 TBX20 SOX12 XBP1 IRX6 DMRTA2 ZNF418 ZNF100 TRAFD1 FOXJ1 POU2F3 HOXA5 ZKSCAN3 ESRRB FOXJ2 ZNF112 KLF4 NKX1-1 HMX1 NFE2L1 ZNF184 NEUROD1 ZFP69B BCL11A SNAPC4 FOXD2 ZNF430 HOXB8 ZBTB48 KLF14 ETV5 ZNF784 ZIK1 CRX GMEB2 GSC ETS2 ZNF442 TGIF1 ZNF417 ZNF787 ZNF674 ZFP14 FOXA3 SOX21 ZNF689 SLC2A4RG DLX1 ZNF569 ZFP62 ZKSCAN2 ZNF605 MBNL2 ZNF200 ZNF773 LEF1 ZNF462 SOX10 ZNF77 NEUROG1 BAZ2A MNT NR2C1 SALL4 IRF1 MYCL PRDM15 SALL3 ZNF284 ZNF517 CLOCK ZNF672 GFI1B VSX2 ZNF808 SALL1 ZNF425 BAZ2B ZFP64 NR1I3 ZNF436 ZNF708 MXD1 TP73 STAT1 MSGN1 ZNF750 ZNF441 IKZF2 ATF7

Column: mmc4.xlsx-0-1_TFs-geneID; mmc4.xlsx-0-1_TFs-gene_name
Genes (66): SPZ1 SP140 DMRTB1 ZNF821 STAT4 SOHLH1 ZNF565 FEZF1 RFX8 HOXB3 E2F1 MYBL1 ZNF541 ZNF398 ZNF433 ZBTB32 ZNF124 HES2 FOXN4 FOXM1 ZNF473 ZBTB3 LHX6 HMGA1 YBX2 SOX5 BNC2 ZNF610 ZNF546 ZNF165 THAP9 ZIC5 ZNF574 OVOL1 CHCHD3 HSF5 DZIP1 DMRTC2 ETV2 ZNF683 BNC1 MXD1 TBX1 AHRR LIN28A SOHLH2 RFX5 ARID3A CEBPG ZNF184 EVX2 KLF11 MYRFL ONECUT1 IRX2 TCF15 ZNF213 ZNF689 ZNF233 FOXG1 ZNF555 ZNF569 PRRX2 HES6 RFX4 SOX30
